Gene lists read by software from the paper's tables and supplementary files (Rummagene). Names were converted to human gene symbols, whatever the organism studied; row order is not kept.

Genes (13): MBD4, TET2, TDG, GAPDH, TET3, NOX4, CAT, GADD45A, GPX1, TET1, DNMT1, SOD1, NOX1
Column: main.nxml-Table_1-Gene

Genes (14): TET2, SOD1, GADD45A, TDG, TET1, DNMT3B, NOX1, DNMT1, GPX1, NOX4, TET3, MBD4, DNMT3A, CAT
Column: mmc1.docx-1-Genes_studied

Paper: PMC12887376
